Gene lists read by software from the paper's tables and supplementary files (Rummagene). Names were converted to human gene symbols, whatever the organism studied; row order is not kept.

Genes (176): CXCL8, PLA2G2A, FGG, TIMP1, CALU, TCN1, ANG, IGFBP1, ANPEP, LCN2, TNF, CP, APOH, PEBP4, THBS1, CST5, SPARCL1, PPIC, ERAP1, CCL11, HTRA1, CTSD, MMP9, PDIA6, SMR3B, C3, IL16, ENO1, LGALS3, SERPINA1, PRB1, HSPA4, CLU, S100A8, ATRN, ELANE, SLIT3, APOA1, CSF2, HSPG2, CXCL5, TGM2, MUC16, NTF4, SERPINB5, USP5, ACTB, SLPI, ARHGAP1, APOB, OPRPN, MUC4, PRR4, CXCL10, MANBA, AZGP1, TTR, GAPDH, CSF3, LACRT, CST1, CLIC2, LPO, CA2, SERPINC1, JCHAIN, HPX, TGFB2, PKM, SERPINA3, CFB, FGA, GNPTG, ACP3, AGL, TF, PRB4, IFNG, MUCL1, ADGRB3, DSP, LRG1, SFRP1, DCD, CANT1, LTF, CTSB, CST2, TXN, ANXA5, AZU1, TIMP2, ITIH1, EGF, FLRT3, A2M, DMBT1, NUCB2, FN1, CALR, DEFA3, APOA2, AMBP, CHI3L2, PLG, IL6, COL6A1, PSAP, VIM, PFN1, SERPING1, B2M, MUC5AC, IL10, CCL8, F2, ACTA1, MPO, CTSG, C4A, PPBP, LGALS3BP, MSLN, ATP5F1B, LCN1, AGT, ORM1, HP, MFGE8, SCGB1D1, F5, SMR3A, SCGB2A2, CCL24, FCRL5, TLN1, ANGPTL1, GSN, CXCL1, ITIH2, PIGR, B4GALT1, CXCL9, SCGB2A1, DPP4, CSF1, GDNF, QSOX1, ANXA1, CD14, IL15, PLIN3, MUC7, NTF3, CCL4, SLC7A4, SERPINF1, HGF, GC, LAMA3, ITIH4, CST3, AHSG, ALB, EVC2, ANXA2, S100A9, APOA4, NUCB1, CFH, KPNB1, IGFBP2, PLTP, CCL2, CCL22, CST4
Column: v1.xml-TABLE_1-Gene_Symbol

Paper: PMC2815326
